Paper: PMC12837194
Gene lists read by software from the paper's tables and supplementary files (Rummagene). Names were converted to human gene symbols, whatever the organism studied; row order is not kept.

Column: antioxidants-15-00017.nxml-Table_1-Isoform
Genes (7): CYBB, DUOX1, DUOX2, NOX1, NOX3, NOX4, NOX5

Column: antioxidants-15-00017.nxml-Table_2-Isoform
Genes (5): CYBB, NOX1, NOX3, NOX4, NOX5
